Source: Rummagene, which extracts columns of genes from supplementary tables. Genes are given as human symbols even where the study used another organism, and not in the table's order.

Genes (17): ARID1A, ARID2, BAP1, BRAF, EZH2, GNA11, GNAQ, IDH1, MAP2K1, NF1, NRAS, PIK3CA, PIK3R1, PTEN, SMARCA4, TERT, TP53
Column: cancers-13-00731.nxml--Gene
Caption: most frequently mutated genes in BM included ARID1A, ARID2, BRAF, and SMARCA4 (Figure 2B, **Table 2**)  Variants specific to brain-metastases of melanomaEZH2ARID1ABAP1BRAFSMARCA4MAP2K1IDH1PIK3CAGNA11TERTNF1ARID2PTENNRASTP53TERT promoterGNAQPIK3R1

Paper: PMC7916600
